Paper: PMC10317983
Gene lists read by software from the paper's tables and supplementary files (Rummagene). Names were converted to human gene symbols, whatever the organism studied; row order is not kept.

Column: 42003_2023_5047_MOESM1_ESM.pdf-2-Genes
Caption: belonging, and restorative justice among neighboring communities with different subsistence economies and histories (Fig. **1**)  Supplementary Information
Genes (15): OR5T1 OR5M10 OR51B4 OR4P4 OR5M11 OR7G3 OR8U3 OR8K1 TAS1R2 OR2AE1 OR8J2 OR8H1 OR4K15 OR7A10 OR5D14

Column: 42003_2023_5047_MOESM1_ESM.pdf-3-TAS2R3
Caption: belonging, and restorative justice among neighboring communities with different subsistence economies and histories (Fig. **1**)  Supplementary Information
Genes (5): TAS2R5 OR2D3 OR2A5 TAS2R4 OR1L8

Column: 42003_2023_5047_MOESM1_ESM.pdf-6-OR5T1
Caption: belonging, and restorative justice among neighboring communities with different subsistence economies and histories (Fig. **1**)  Supplementary Information
Genes (5): OR8U3 OR5M10 OR8K1 OR8H1 OR5M11

Column: 42003_2023_5047_MOESM1_ESM.pdf-7-Linked_Genes
Caption: belonging, and restorative justice among neighboring communities with different subsistence economies and histories (Fig. **1**)  Supplementary Information
Genes (9): OR2L8 OR4D2 OR7G3 OR2D3 TAS2R5 OR1L8 OR5M11 OR2A5 TAS2R42

Column: 42003_2023_5047_MOESM1_ESM.pdf-8-Unnamed_1
Caption: belonging, and restorative justice among neighboring communities with different subsistence economies and histories (Fig. **1**)  Supplementary Information
Genes (25): OR51B4 OR8J2 OR8K1 OR5M10 TAS2R3 OR4P4 OR14C36 TAS2R42 OR4K15 OR2AE1 OR1L8 OR5M11 OR7G3 TAS1R2 OR8H1 OR4D2 OR5T1 OR8U3 OR2Z1 TAS2R5 TAS2R4 OR2A5 OR5D14 OR7A10 OR2L8
